Gene lists read by software from the paper's tables and supplementary files (Rummagene). Names were converted to human gene symbols, whatever the organism studied; row order is not kept.

Genes (909): ABAT ABCA12 ABCA13 ABCC12 ABL1 ABTB3 ACACA ACOX3 ACSBG1 ACTR2 ACVR2B ADA ADA2 ADAD1 ADAM19 ADAMTS12 ADAMTS4 ADAMTSL3 ADAMTSL5 ADAP1 ADAP2 ADCY6 ADCY7 ADD3 AFF1 AGAP1 AGAP2 AGMO AGPAT5 AGXT AHNAK AHRR AIM2 AKAP12 AKNAD1 AKR7L ALDH18A1 ALDH3A1 ALOX12 ALOX5 ALX4 AMBP AMBRA1 AMMECR1L ANGPTL5 ANK2 ANKFY1 ANKMY1 ANKS1A ANPEP ANXA2 APBA1 APBB1IP APBB2 APOBEC1 AQP6 ARHGAP12 ARHGAP23 ARHGAP24 ARHGAP26 ARHGDIG ARHGEF12 ARHGEF17 ARHGEF25 ARHGEF28 ARHGEF3 ARHGEF7 ARID5B ARMS2 ASAP1 ASAP2 ASCL2 ASIC2 ASPA ASZ1 ATAD3C ATG7 ATP10A ATP11A ATP2A3 ATXN1 ATXN2 AUTS2 AVIL B4GALT1 B9D1 BACH2 BAHCC1 BANP BBS5 BBS9 BCAT1 BCL11A BCL7A BDH1 BEND7 BHLHE40 BHMT2 BMERB1 BMPR1A BNIPL BORCS5 BRCA1 BRDT BTBD3 BTNL3 C11orf52 C11orf91 C14orf119 C18orf21 C19orf47 C1QTNF8 C1QTNF9 C1orf21 C22orf23 C5orf58 C6orf15 CACHD1 CALD1 CALHM4 CALHM5 CAMK1D CAMTA1 CAPN13 CAPN8 CARD14 CATSPER4 CAV1 CAV2 CAVIN1 CCDC30 CCL16 CCL28 CCN4 CD109 CD36 CD3E CD44 CD6 CDC14A CDC42EP5 CDH17 CDH26 CDH5 CDH9 CELF2 CEP120 CEP41 CFAP74 CHD2 CHFR CHL1 CHLSN CHN2 CHORDC1 CHRNA4 CIC CIPC CKAP2L CLASP1 CLEC16A CLEC4C CLIP1 CLSTN3 CMSS1 CNGA1 CNNM2 CNOT12 CNRIP1 CNST CNTN4 CNTNAP2 COG5 COL11A2 COL26A1 COL4A1 COL4A2 COL5A2 COL9A1 CORT CPD CPEB1 CPNE7 CPQ CPT1B CPT2 CRABP1 CREBBP CRISP2 CSRNP3 CTBP2 CTNND1 CUL4B CUX1 CUX2 CX3CL1 CXCL11 CXCL12 CXCL13 CXCL9 CXorf38 CYGB CYP21A2 CYSLTR2 CYSTM1 DAB2IP DACT1 DAPK2 DCHS1 DCLK1 DCLRE1B DDAH1 DDB1 DDI2 DEF6 DEFA1 DEFA6 DEFB124 DENND1A DENND1C DENND5A DENND5B DGKD DHRS4L2 DIP2C DISC1 DISP1 DLC1 DLEU7 DLG2 DLGAP1 DLGAP2 DLL1 DMGDH DNAH5 DNAI2 DNAI3 DNALI1 DNM3 DOCK2 DOCK9 DSE DST EARS2 EBF1 EBF3 EBF4 EDNRB EEPD1 EFHB EFNB1 EFS EFTUD2 EGFLAM EHBP1L1 EHD2 EIF3G EIPR1 ELK3 ELOVL5 ENOX1 EPHB6 EPHX1 EPS15L1 ERC2 ERICH1 ESYT2 ETFRF1 ETS1 EXOC6 EXOC6B EXOSC10 EXPH5 EXT2 EXTL3 FABP4 FAIM2 FAM120C FAM124B FAM131A FAM227B FAP FARP1 FASN FAT1 FBXL14 FBXL16 FBXL17 FBXL18 FBXL7 FBXO9 FCGBP FGD6 FGF1 FGF14 FGF7 FGGY FILIP1 FILIP1L FLT4 FMNL2 FMO2 FMOD FN1 FN3K FOXD2 FOXK1 FRK FRMD4A FRMD6 FUT8 FYN GABRB3 GAD2 GALNS GALNT6 GALR3 GAS7 GATB GEMIN7 GFI1 GFOD1 GFPT2 GGA3 GINS4 GLIS1 GLOD5 GLUD1 GMCL2 GMDS GMPR GNA13 GNAO1 GNAQ GNAS GNG7 GNRH2 GPC6 GPER1 GPRC5A GPX3 GPX5 GRAMD4 GRIK1 GRK5 GSG1L GTF2A1L HAUS7 HCAR1 HCN2 HDAC2 HDAC4 HEATR3 HEBP1 HHAT HHIPL1 HLA-DPA1 HLA-DPB1 HLA-DQA1 HLA-DQB2 HLA-DRB1 HMCN1 HMG20A HMGB1 HOXA2 HOXA3 HOXA4 HOXB3 HOXB6 HOXC4 HRH1 HS6ST3 HSCB HSF5 HSP90AA1 HSPG2 HTR5A IARS2 ICA1 ICOS IDO2 IFI27 IFIT2 IFITM5 IFRD1 IGF1R IGF2BP1 IGF2R IGFBP2 IL13RA1 IL18BP IL33R INIP INPP5A INSL3 INSYN2B IRAG1 IRS1 ISLR ITGA6 ITGB1BP1 ITGB5 ITIH4 ITPR3 ITPRID1 JAK1 JAKMIP3 JAM2 JAZF1 JDP2 JMY KALRN KCNAB1 KCNB2 KCNE1 KCNJ13 KCNK2 KCNQ1 KCP KCTD15 KCTD16 KDM4B KIF25 KIF5B KIRREL1 KIRREL3 KLF7 KLHL15 KLHL31 KLK11 KLKB1 KMT2C KNDC1 KRAS KTI12 L3MBTL2 LAMA4 LAMB3 LAMC1 LAMC2 LASP1 LBR LCMT2 LCN2 LDB3 LDHD LDLR LDLRAD3 LEP LEPR LGI4 LILRB2 LIMA1 LIMS2 LMF1 LOXHD1 LPAR4 LRATD1 LRBA LRP4 LRRC37A3 LRRN3 LSMEM1 LSP1 LUZP1 MAD1L1 MAML2 MAML3 MAP2K2 MAP3K21 MAP4K1 MAP4K4 MAPDA MATN2 MATR3 MBP MCC MCF2L MCPH1 MED12L MED16 MED24 MEF2B MEF2D MEGF8 MEIOB MEST MGAT3 MGRN1 MICA MICB MIEF2 MMEL1 MMP1 MMP16 MMP9 MOB2 MOG MORN3 MPIG6B MPL MRPL48 MRPL57 MRPL58 MRTFB MSI2 MST1 MTHFD2 MTSS1 MTURN MTUS1 MUC2 MUC20 MXRA8 MYADM MYADML2 MYO10 MYO18A MYO1B MYO1F MYO1G MYOG N4BP1 NBR1 NCALD NCOA4 NCOR2 NDST1 NDST4 NDUFS2 NES NEU1 NEURL1B NF2 NFAT5 NFATC1 NFIA NFIB NHERF2 NID1 NKRF NLN NLRP11 NLRP4 NMNAT2 NOTCH3 NRBF2 NRCAM NREP NRXN2 NTN1 NTNG1 NUAK1 NUDT3 NUMA1 NUSAP1 NXN OBP2A ODAM OSBP OSBPL2 OSBPL5 P2RY14 P3H2 PABPC3 PACRG PALM2AKAP2 PAMR1 PBX1 PCDH1 PCDHB16 PCDHB4 PCDHB5 PCDHGA4 PCF11 PDCD4 PDE1C PDIA2 PDIA4 PDLIM2 PDXK PEAR1 PER3 PFKFB3 PFN2 PGLYRP2 PHACTR1 PHACTR2 PHC2 PHLDB1 PIAS1 PIGQ PIK3CD PITPNA PKD1L2 PLA2G2A PLAGL1 PLCXD2 PLEC PLEKHH2 PLPP1 PLPP3 PLSCR4 PLXNA2 PLXND1 POLR2B PPARG PPIL3 PPP1R7 PPP2R3A PPT2 PRDM16 PRDM8 PRKAR1B PRKAR2B PRKCB PRKCE PRKCH PRKD2 PRKD3 PROKR2 PRPH2 PRR19 PRRG3 PRSS22 PRXL2B PSG6 PSMD5 PSORS1C1 PSTPIP1 PTBP1 PTGER3 PTGFR PTPRG PTPRN2 PXDN PYGL PYY R3HCC1 RALB RALGDS RAP1GAP RAP1GAP2 RAPGEF2 RAPGEF4 RARA RARG RASGRF1 RBM20 RBM33 RBMS1 RBMXL2 RBP5 RECQL5 REEP3 REEP4 REG3G RELL1 REM1 REPIN1 REPS1 RERE REX1BD RGS3 RHBDL2 RHCE RHO RHOB RIMS1 RIN2 RNASE9 RNF123 RNF144A RNF170 RNF43 ROR1 RP1 RPA3 RPL26 RPL6 RPRD2 RRBP1 RSPO3 RTEL1 RTN4IP1 RUNX1T1 RUSC2 RXRA RYR1 S100A3 SASH1 SAXO4 SCD SCG3 SCNN1D SDF4 SDR42E1 SEC14L1 SEMA3A SEMA3C SENP5 SEPHS1 SEPTIN8 SERPINA3 SETD4 SF3B6 SGCD SH2D1B SH3D19 SH3RF3 SHB SIGIRR SIGLEC1 SIGLEC7 SIK2 SIPA1L1 SIX5 SKA3 SKI SLAMF6 SLAMF8 SLC10A6 SLC12A8 SLC25A18 SLC27A3 SLC35F3 SLC38A1 SLC45A1 SLC46A3 SLC51B SLC61A1 SLC67A1 SLC7A11 SLC8A1 SLC9A1 SLC9A3 SLURP1 SLX9 SMAD3 SMIM1 SMN1 SMN2 SNAI2 SNAP47 SNTG2 SNX31 SOD3 SORBS1 SORBS2 SORL1 SOX5 SOX6 SPDYE1 SPI1 SPMAP2 SPOP SPRED2 SPRY1 SPTBN1 SREBF1 SRSF3 SSR3 ST3GAL3 ST6GALNAC2 ST8SIA4 STARD13 STK38 STMN2 STN1 STON1 SUCLA2 SUMO3 SVIL SYCE1 SYN3 SYNE2 TACC1 TACR1 TADA2A TAFA2 TAGLN TAMALIN TASOR TBC1D1 TBC1D16 TBC1D4 TBCD TCF12 TENM2 TENM4 TESC TESMIN TET1 TFAP2E TG TGFBR3 THNSL1 THRSP TICAM2 TIMP3 TINAG TK1 TLE2 TLE5 TLK1 TLNRD1 TM4SF1 TMC1 TMCC3 TMED7 TMEM106C TMEM132D TMEM140 TMEM156 TMEM177 TMEM18 TMEM181 TMEM182 TMEM184A TMEM263 TMEM72 TMLHE TNFRSF19 TNK2 TNS3 TNXB TOP1MT TP53AIP1 TPCN1 TPD52 TRAPPC3L TRAPPC9 TRH TRIM40 TRIM61 TRPC1 TRPM1 TSBP1 TSC1 TSC22D1 TSGA13 TSNARE1 TSNAX TSPAN16 TSPYL5 TTC22 TTC23 TTLL10 TTLL5 TTLL8 TTPA TTR TUBB8 TULP1 TXNDC12 TXNDC8 UACA UBFD1 UBL4A UPB1 USP31 USP42 VANGL2 VAV2 VENTX VGLL4 VPS13D VPS26C VPS37B VPS53 VSX1 VTI1A VWA3A WBP1L WDR64 WDR72 WEE1 WFIKKN2 WSB2 WWC3 WWOX WWP2 XAB2 YWHAB ZBTB16 ZBTB20 ZBTB40 ZDHHC1 ZFP36L1 ZFPM2 ZFYVE28 ZMYND11 ZNF106 ZNF142 ZNF143 ZNF215 ZNF234 ZNF239 ZNF253 ZNF3 ZNF366 ZNF385A ZNF385D ZNF436 ZNF518B ZNF606 ZNF750 ZNF783 ZNF827
Column: Table_4.xlsx-5_Hyper_Hypo-Hypermethylated
Caption: of methylation in the groups with MUHO in relation to their respective controls ( **Supplementary Table 4**)  Click here for additional data file

Genes (1084): AACS ABCC4 ABT1 ACAT2 ACP4 ACSF3 ACSL1 ADAM12 ADAR ADARB2 ADCY9 ADGRG7 ADH5 ADIPOQ ADORA2A AFF3 AGA AGAP1 AGO2 AGPAT3 AGPAT4 AHRR AIM2 AKAP13 ALDH16A1 ALDH1A1 ALDH1A3 AMD1 AMPD3 ANK1 ANKRD22 ANKRD27 ANKRD33 ANKRD37 ANKRD44 ANO8 ANXA2R AOAH AP1G2 AP2B1 APOL1 ARAP1 ARAP2 ARHGAP15 ARHGAP25 ARHGAP26 ARHGEF10 ARID3A ARMC1 ARMC3 ARPC2 ARRB2 ART3 ASAP2 ASPM ASXL2 ATG5 ATOH8 ATP11A ATP8B4 ATXN2 AUH AUTS2 AVP AXL B2M B3GALT2 B4GALT4 BACH2 BAHCC1 BAIAP2 BANP BATF BCL11B BCL2 BCL2L14 BCL9 BCR BDH2 BIN2 BIN3 BMF BOP1 BORCS6 BPI BRD3OS BRD8 BRF1 BRIP1 BTBD19 BTLA BTNL2 BTNL9 C11orf21 C19orf47 C1orf174 C1orf210 C1orf52 C4orf33 C5orf47 CA4 CA6 CACNA1B CACNA1C CADM1 CALCOCO2 CALM2 CAMK1D CAMTA1 CAPSL CAPZB CARD11 CARS2 CATSPERT CCDC185 CCDC198 CCDC86 CCDC88A CCDC88C CCL22 CCL25 CCM2 CCNT2 CCR1 CCR2 CCR3 CCR7 CD101 CD177 CD22 CD300LB CD37 CD48 CD52 CD53 CD58 CD6 CD69 CD79A CD86 CDC42BPB CDCP2 CDH15 CDH3 CDHR5 CDK12 CDK5RAP3 CDO1 CEBPE CELA3B CELF2 CEMIP2 CENPH CEP350 CEP44 CERS6 CES1 CFAP43 CFAP44 CFAP45 CFAP46 CFAP53 CFD CFDP1 CFTR CGN CGREF1 CHCHD2 CHCT1 CHD7 CHD8 CHFR CHLSN CHRNA6 CHST10 CHST11 CHST12 CHSY1 CILK1 CLCN7 CLDN11 CLEC10A CLEC12B CLEC3A CLIP4 CLMB CMIP CMSS1 CNDP2 CNNM4 CNOT7 CNOT8 CNR2 CNST CNTNAP2 COL14A1 COL15A1 COL18A1 COL25A1 COL6A3 COX19 CPA6 CPAP CPOX CPQ CREB3L2 CREM CRISP2 CRISPLD1 CRLF3 CRPPA CRTAM CRYGD CRYGN CSGALNACT1 CSGALNACT2 CSNK1G1 CST7 CTBP2 CTNNA1 CTNNA2 CTRB1 CTSZ CTTN CTTNBP2NL CUL3 CUL4A CXCL10 CXCR1 CYB561 CYBRD1 CYFIP2 CYP20A1 CYP4F11 CYRIA CYSTM1 CYTH1 CYTIP DAAM2 DAPP1 DAZAP2 DCAF11 DCAF12 DCC DCDC1 DDAH2 DECR1 DEF8 DEFB116 DEGS2 DENND2B DGKA DHRS3 DHRS9 DIP2C DLX5 DMPK DMRT2 DNASE1L2 DNM2 DOCK1 DOCK4 DOCK8 DOK2 DOK7 DOP1B DPF1 DPH1 DRC10 DRC4 DRC7 DRC8 DSG1 DST DTD1 DTX1 DTX2 DTX4 DUSP10 E2F1 EBF1 EBPL EDEM1 EDNRB EFEMP2 EFHC2 EFNA2 EFNB2 EHD4 EIF5A2 ELANE ELF1 ELL2 ELMO1 ELOA2 ELOVL1 ELP2 EML1 EMP1 EMX1 ENC1 ENPEP EPHB2 EPHB3 EPX ERC2 ERCC1 ERI3 ERP29 ESPNL EVI2A EVI2B EVL EXD3 FAM107A FAM107B FAM117A FAM53A FAM8A1 FANCG FARP2 FAT3 FBLN7 FBXL16 FBXL18 FBXL5 FBXL8 FCAR FCGBP FEN1 FERMT3 FGD4 FGF14 FGF7 FGFR2 FGL2 FGR FKBP9 FLOT1 FLRT2 FLT4 FMNL1 FNDC3B FOXA2 FOXD2 FOXF2 FOXI1 FOXN3 FOXP1 FRMD4B FRMD6 FUCA1 FYN GABRA1 GABRB1 GALNT9 GALNTL6 GALR1 GAMT GAPT GATA4 GATAD2A GATD3 GCC1 GCKR GCSAML GEMIN7 GFRA2 GJB3 GLB1 GLRX GMEB2 GNA11 GNA12 GNA15 GNAS GNPDA2 GNS GOLT1A GPATCH2L GPR26 GPR62 GPR65 GPR84 GPSM3 GRB10 GRID2 GRK6 GRM3 GRM6 GSDMD GSR GTF2H4 GZMA H1-3 H2AC16 H2AJ H4C5 HAGH HAPLN1 HBD HDIP1 HECA HELZ2 HERC2 HEXD HGF HIPK1 HIVEP2 HLA-DOB HLA-DPA1 HLA-DRA HLA-DRB1 HLA-DRB5 HLA-E HOXA13 HOXA7 HOXB7 HOXD1 HOXD3 HPCA HPGDS HPS4 HS2ST1 HSPA6 HTRA1 HTT IER3 IFIT1B IFT38 IFT43 IGDCC4 IGF1R IGF2BP3 IGFLR1 IKZF1 IL10 IL12B IL17RA IL17RE IL22RA2 IL2RA ILDR2 INPP5A INPP5D INPP5J INSYN2A IPCEF1 IPO9 IQCE IQSEC1 IRAK2 IRF5 IRF8 IRGM IRS4 ITGA2B ITGA4 ITGAL ITGB2 ITIH1 ITIH4 ITPKB ITPR1 IYD JAML JARID2 JPH3 KATNAL2 KAZALD1 KCNC3 KCNH8 KCNIP2 KCNMA1 KCP KCTD19 KCTD5 KCTD7 KDM1A KDM4B KIAA0040 KIF19 KIT KLHL14 KLHL35 KMO KRT17 LAG3 LAMB2 LCAT LCP1 LDLRAD3 LFNG LGALS7 LGMN LHFPL2 LHX6 LHX8 LILRA1 LILRB1 LINGO1 LIPN LMF1 LMNB2 LMO2 LMOD1 LMTK1 LMTK2 LNX1 LOXL1 LPAR1 LPAR2 LPCAT1 LPIN1 LPXN LRRC25 LRRC27 LRRC36 LSP1 LST1 LTA4H LTBP1 LTBP3 LYL1 LYN LYPD3 MAB21L1 MACROD2 MAD1L1 MAEA MAP1LC3B2 MAP2K2 MAP3K20 MAP3K5 MAP3K7CL MAPT MAS1L MAST1 MBP MCF2L MCF2L2 MCFD2 MCTP1 MCTP2 MED12L MED15 MED16 MEF2C MEF2D MET METRNL MFAP5 MFSD8 MGAT1 MGAT4A MGAT4C MGAT5B MGLL MIA2 MICU2 MINDY4 MKKS MLC1 MOB2 MOB3A MOV10 MPEG1 MPO MRC2 MRGPRF MRGPRX2 MROH6 MRPL41 MRPL54 MRPS10 MRPS15 MRPS9 MS4A10 MS4A3 MS4A4A MSC MSI2 MSRA MSX1 MT2A MTAP MTHFD1L MTRFR MUC4 MYB MYC MYF5 MYLK4 MYO1D MYO1G MZT2B N4BP1 NACC2 NAPG NAV1 NAXE NBEA NCF2 NCK2 NCKAP1L NCLN NCOR2 NCS1 NDUFA3 NDUFAF7 NDUFB9 NDUFS2 NECTIN2 NEDD9 NEMP2 NEURL1B NF1 NFAT5 NFATC1 NFIX NFKBIL1 NFKBIZ NHERF1 NHSL1 NIBAN1 NINJ2 NLRP12 NLRP3 NLRP7 NME5 NME6 NME7 NMNAT1 NMT1 NR3C1 NRF1 NRIP2 NRN1 NRSN2 NSD1 NSG2 NUTM2F OGFOD3 OGG1 OSBPL5 OSCAR OTULIN OTX1 OVCH1 OXR1 P2RX4 P2RX6 P2RY11 P2RY14 P2RY6 P3H2 P4HTM PACC1 PACRG PADI1 PAK3 PAOX PARD3 PARD3B PAX7 PBRM1 PCBD2 PCDHA1 PCDHA2 PCDHA3 PCDHA4 PCDHA5 PCDHA6 PCDHA7 PCDHA8 PCDHB1 PCDHGA1 PCDHGA10 PCDHGA11 PCDHGA12 PCDHGA2 PCDHGA3 PCDHGA4 PCDHGA5 PCDHGA6 PCDHGA7 PCDHGA8 PCDHGA9 PCDHGB1 PCDHGB2 PCDHGB3 PCDHGB4 PCDHGB5 PCDHGB6 PCDHGB7 PCDHGC3 PCDHGC4 PCDHGC5 PCED1B PCF11 PCOLCE PDCD7 PDE10A PDE7B PDLIM2 PEAR1 PELI2 PER3 PGAM1 PHACTR1 PHKG1 PHLDB1 PHOX2B PHRF1 PI15 PIGO PIGR PIK3CD PITPNM2 PKIA PLAC8 PLAU PLCB4 PLCH1 PLCXD2 PLEC PLEK PLEKHF1 PLSCR1 PLSCR3 PNKD PNOC PODNL1 POLE POLR2D POR POU5F1B PPAN PPFIA1 PPM1A PPM1E PPME1 PPP6R1 PRAM1 PRAP1 PRDM16 PRDM8 PRDM9 PRICKLE1 PRICKLE2 PRKAG2 PRKAR1B PRKCA PRKD2 PRKRIP1 PRSS3 PRTFDC1 PSMD2 PSPH PSRC1 PTCHD4 PTGFRN PTPN22 PTPN6 PTPN7 PTPRC PTPRG PTPRJ PTPRN2 PUS10 PWP1 PYROXD2 QKI QTGAL R3HDM1 R3HDML RAB11FIP2 RAB4B RAI1 RAMP1 RAP1GAP2 RAPGEF1 RARA RARRES1 RASA3 RASSF5 RBFOX1 RBM28 RBM47 RBP1 RCOR1 RELB RELT RFFL RFT1 RGS12 RGS14 RGS3 RGS6 RHD RHOD RHOH RIN3 RIOK1 RIOX2 RNASE3 RNF166 RNF185 RNF220 RNF223 ROBO3 ROPN1L RORC RPL14 RPL18A RPL23 RPL39L RPL5 RPN1 RPRM RPS6KA1 RPS6KA2 RPTOR RRAGC RREB1 RSPH14 RSRC2 RTCB RTKN2 RTP1 RUNX1 RUNX2 RWDD2B RYBP S100A9 S100B S100Z SACK1A SALL3 SAMD12 SAMHD1 SAP18 SASH3 SATB1 SCARA5 SDHAF3 SEC23B SEC62 SELPLG SEMA5B SERPINE1 SFT2D2 SGCD SGO1 SH3BP5 SH3BP5L SH3GL2 SH3PXD2A SHANK2 SHISA7 SHKBP1 SIAH3 SIK3 SKP2 SLA SLAMF7 SLC12A7 SLC16A4 SLC17A7 SLC17A8 SLC1A5 SLC22A17 SLC22A8 SLC25A32 SLC2A5 SLC38A11 SLC38A12 SLC39A11 SLC39A2 SLC43A3 SLC6A5 SLC9A2 SLITRK1 SLX4 SMAD6 SMYD3 SNAI3 SNRPB2 SNX11 SNX2 SNX4 SORL1 SOSTDC1 SOX7 SPAG6 SPATA13 SPATA17 SPATS1 SPATS2 SPI1 SPIN1 SPINT2 SPN SPTBN4 SPTLC3 SRF SRRD SRRM1 SRSF2 SSBP2 ST6GALNAC2 ST6GALNAC3 ST7 STBD1 STC2 STK17A STK24 STK32C STK40 STMN2 STPG2 STX1A STX5 STXBP4 SUFU SUGP1 SULT1B1 SUMF1 SUN1 SUPT16H SWSAP1 SYDE1 SYNE1 SYNGAP1 SYNJ2 TAF15 TAOK2 TAP2 TBATA TBC1D1 TBC1D14 TBC1D16 TBPL1 TBX3 TBX5 TCN1 TDRD9 TDRKH TEKTL1 TENM4 TERT TFRC TGFB2 TGFBI THBS2 THBS4 THEMIS2 THOP1 TIMM9 TIMP4 TIPE2 TLCD3B TMCO1 TMED2 TMEM109 TMEM116 TMEM144 TMEM161A TMEM187 TMEM255B TMEM91 TMOD2 TNFRSF19 TNFRSF6B TNFSF13B TNFSF14 TNFSF4 TNFSF8 TNP1 TNS3 TOR1A TOX2 TPCN1 TRABD TRABD2A TRAF3IP3 TRAF5 TREML2 TRERF1 TRIM10 TRIM2 TRIM26 TRIM31 TRIM38 TRIM74 TRIO TRMO TSFM TSHR TSNARE1 TSPAN1 TSPAN32 TSPOAP1 TTC3 TTF2 TTLL1 TTLL7 TTLL8 TUBGCP2 TUBGCP3 TXNIP U2AF1L4 UBAC2 UBE2Q2 UBXN11 UHRF1 ULK2 UNC119B USP21 UTP3 VAV3 VCAN VOPP1 VPS13D VSTM1 VWA3B VWDE WAS WDFY4 WDR19 WDR5B WDR70 WDR86 WHAMM WIPI2 WNK2 WNT5B WWOX XKR6 XRN1 XRN2 YBX3 YIPF1 YJEFN3 YWHAE ZBED4 ZBTB2 ZBTB46 ZBTB7B ZC3H12A ZFAND3 ZFAT ZFP36L2 ZFP37 ZFPM1 ZFR ZFYVE28 ZHX2 ZNF124 ZNF212 ZNF251 ZNF273 ZNF274 ZNF350 ZNF365 ZNF423 ZNF43 ZNF431 ZNF513 ZNF516 ZNF541 ZNF593 ZNF597 ZNF680 ZNF709 ZNF710 ZNF714 ZNF718 ZNF746 ZNF875 ZNRF2 ZSCAN1 ZSCAN10 ZSCAN30
Column: Table_4.xlsx-5_Hyper_Hypo-Hypomethylated
Caption: of methylation in the groups with MUHO in relation to their respective controls ( **Supplementary Table 4**)  Click here for additional data file

Genes (129): ANXA2 CACNA1B CALM2 CAPN13 CAPN8 CAPSL CD69 CDH15 CDH17 CDH26 CDH3 CDH5 CDH9 CDHR5 CGREF1 CLSTN3 DCHS1 DGKA DLL1 DNASE1L2 DRC8 DSG1 DST EDEM1 EFEMP2 EFHB EFHC2 EGFLAM EHD2 EHD4 EML1 EPS15L1 ESYT2 FAT1 FAT3 FBLN7 FKBP9 HMCN1 HPCA HPGDS HSPG2 ITIH1 ITPR1 ITPR3 KCNIP2 LCP1 LDLR LPCAT1 LRP4 LTBP1 LTBP3 MATN2 MCFD2 MCTP1 MCTP2 MEGF8 MICU2 MMP1 MMP16 NCALD NCS1 NID1 NOTCH3 PADI1 PAMR1 PCDH1 PCDHA1 PCDHA2 PCDHA3 PCDHA4 PCDHA5 PCDHA6 PCDHA7 PCDHA8 PCDHB1 PCDHB16 PCDHB4 PCDHB5 PCDHGA1 PCDHGA10 PCDHGA11 PCDHGA12 PCDHGA2 PCDHGA3 PCDHGA4 PCDHGA5 PCDHGA6 PCDHGA7 PCDHGA8 PCDHGA9 PCDHGB1 PCDHGB2 PCDHGB3 PCDHGB4 PCDHGB5 PCDHGB6 PCDHGB7 PCDHGC3 PCDHGC4 PCDHGC5 PITPNM2 PKD1L2 PLA2G2A PLCB4 PLCH1 PLSCR1 PLSCR3 PLSCR4 PPP2R3A PRRG3 PRSS3 PSPH RAPGEF2 REPS1 RUNX1 RYR1 S100A3 S100A9 S100B S100Z SDF4 SLC8A1 TENM2 TESC THBS2 THBS4 TPD52 VCAN VWDE
Column: Table_4.xlsx-Genes-Gene
Caption: of methylation in the groups with MUHO in relation to their respective controls ( **Supplementary Table 4**)  Click here for additional data file

Genes (33): ABL1 ADAM12 ADAM19 CD3E DAB2IP DENND1A DNM2 DOCK1 DOCK4 DTX1 EFS ELMO1 EVL FUT8 INPP5D INPP5J LYN MAPT PAK3 PLSCR1 PLSCR3 PLSCR4 PTPN22 PTPN6 QKI RAPGEF1 REPS1 SH3BP5 SH3BP5L SHANK2 SYNGAP1 WAS ZNF106
Column: Table_4.xlsx-Genes-Gene_1
Caption: of methylation in the groups with MUHO in relation to their respective controls ( **Supplementary Table 4**)  Click here for additional data file

Genes (27): AKAP13 ANKRD27 ARHGEF12 ARHGEF17 ARHGEF28 ARHGEF3 ARHGEF7 DOCK1 DOCK2 DOCK4 DOCK8 DOCK9 ELMO1 FGD4 FGD6 HERC2 HPS4 KALRN MCF2L RALGDS RAPGEF1 RAPGEF4 RASGRF1 SPATA13 TRIO VAV2 VAV3
Column: Table_4.xlsx-Genes-Gene_2
Caption: of methylation in the groups with MUHO in relation to their respective controls ( **Supplementary Table 4**)  Click here for additional data file

Genes (160): ACVR2B ADCY9 ANK1 ANK2 APBB1IP ARAP1 ARAP2 ARHGAP12 ARHGAP15 ARHGAP23 ARHGAP24 ARHGAP25 ARHGAP26 ARHGEF7 ARRB2 ASZ1 AVP AXL BCL11A BCL11B BCR BRD8 CARD11 CCL22 CCN4 CD48 CD53 CD69 CDC42BPB CHL1 CHN2 CHRNA4 CHRNA6 CILK1 CNOT7 COL15A1 CRABP1 CREBBP CREM CXCL10 CXCL11 CXCL12 CXCL9 DAPP1 DGKD DLC1 DNM2 DOCK1 DOK2 ELK3 EVI2A EXT2 FGF1 FGF14 FGF7 GABRB1 GABRB3 GNA11 GNA13 GNRH2 GPRC5A GRB10 GRK6 HIVEP2 HLA-DOB HPGDS HSP90AA1 IGF1R IGF2R IGFBP2 IL33R INPP5D IRS1 IRS4 ITGAL ITPKB ITPR1 KALRN KCNIP2 KIT KRT17 LEP LILRB1 LILRB2 LINGO1 LPXN LSP1 LYN MCC MET MRC2 MYO10 NCK2 NECTIN2 NEDD9 NF1 NFAT5 NKRF NLRP12 NLRP3 NR3C1 NRXN2 P2RX4 P2RX6 PDE10A PDE1C PDE7B PIK3CD PLAU PLCXD2 PNOC PPARG PPFIA1 PRKCB PRKCE PRKCH PSTPIP1 RALB RALGDS RAP1GAP RAPGEF1 RARA RASA3 RASGRF1 RGS12 RIN2 RIN3 RPS6KA1 RPS6KA2 RTKN2 RUNX1 S100A9 SALL3 SH3BP5 SH3GL2 SHB SIGIRR SLC22A17 SORL1 SPN STARD13 STK24 SUFU SYDE1 SYNGAP1 TAMALIN TENM2 TENM4 TG TLE2 TNFSF13B TNFSF14 TNFSF4 TNFSF8 TRAF5 TRH ULK2 VAV2 VOPP1 ZNF516
Column: Table_4.xlsx-Genes-Gene_3
Caption: of methylation in the groups with MUHO in relation to their respective controls ( **Supplementary Table 4**)  Click here for additional data file

Genes (98): ADAP1 ADAP2 AGAP1 AGAP2 AKAP13 ALDH1A1 ANKRD27 ARAP1 ARAP2 ARHGAP12 ARHGAP15 ARHGAP23 ARHGAP24 ARHGAP25 ARHGAP26 ARHGDIG ARHGEF12 ARHGEF17 ARHGEF25 ARHGEF28 ARHGEF3 ARHGEF7 ASAP1 ASAP2 BCR CALM2 CAV2 CCL16 CCL22 CCL25 CDC42EP5 CHN2 CX3CL1 CYTH1 DAB2IP DENND1A DENND1C DENND2B DENND5A DENND5B DLC1 DOCK1 DOCK2 DOCK4 DOCK8 DOCK9 ELMO1 FARP1 FARP2 FGD4 FGD6 FGF1 FGF7 FGFR2 FYN GFRA2 GNAO1 GNAQ GNAS HERC2 HPS4 IL2RA IQSEC1 IRS1 ITGA6 JAK1 KALRN KIT KNDC1 MCF2L MCF2L2 NCK2 NCKAP1L NF1 ODAM RALGDS RAP1GAP RAP1GAP2 RAPGEF1 RAPGEF2 RAPGEF4 RASA3 RASGRF1 RGS12 RGS14 RGS3 RGS6 RIN2 RIN3 SPATA13 SPTBN1 SPTBN4 STARD13 SYNGAP1 TBCD TRIO VAV2 VAV3
Column: Table_4.xlsx-Genes-Gene_4
Caption: of methylation in the groups with MUHO in relation to their respective controls ( **Supplementary Table 4**)  Click here for additional data file

Paper: PMC8288106 (part 1 of 2)
